Paper: PMC8636893
Gene lists read by software from the paper's tables and supplementary files (Rummagene). Names were converted to human gene symbols, whatever the organism studied; row order is not kept.

Column: jvms-83-1750.nxml--Gene
Caption: The specific primer sequences are shown in **Table 2**  The primers and their annealing temperature (Ta), PCR efficiency, slope, and regression coefficient of selected candidate reference genes18S rRNAACTBGAPDHTBPHPRT1YWHAZHMBSEEF1A1SDHAPPIBUBC
Genes (10): ACTB, EEF1A1, GAPDH, HMBS, HPRT1, PPIB, SDHA, TBP, UBC, YWHAZ

Column: jvms-83-1750.nxml--Unnamed_8
Genes (5): EEF1A1, HMBS, PPIB, UBC, YWHAZ

Column: jvms-83-1750.nxml--Unnamed_9
Genes (5): ACTB, EEF1A1, GAPDH, PPIB, UBC
